Paper: PMC10680675
Gene lists read by software from the paper's tables and supplementary files (Rummagene). Names were converted to human gene symbols, whatever the organism studied; row order is not kept.

Column: media-2.xlsx-ST2-Supplemental_Table_2_BGW-TWAS_identified_genes_significantly_associated_with_risk_of_overall_breast_cancer_in_BCAC
Caption: and trans-region estimates of total eQTLs according to model training R2 are provided in **Supplemental Table 1**
Genes (47): ACAP3 ACSBG1 AGTPBP1 APOBEC3B ASH1L ATG10 BANF1 BLACAT1 CASP8 CBX8 CCDC91 CYBRD1 CYP26B1 EFEMP2 EFR3A FIBP FLACC1 FNDC11 GLRA3 HAPLN4 HGS IL2RA ITGA10 KLHDC7A L3MBTL3 LRRC25 MARCKS MRPS30 MTX1 NPM2 NUDT1 PIDD1 PLA2G6 PLEKHM1 PPIF RCCD1 RNF20 RPAP2 RPS23 SEMA4A SLC4A7 SNUPN SSBP4 STXBP4 TMEM184B TMEM50A ZNF404

Column: media-2.xlsx-ST3-Supplemental_Table_3_BGW-TWAS_identified_genes_significantly_associated_with_risk_of_luminal_A_like_breast_cancer_in_BCAC
Caption: and trans-region estimates of total eQTLs according to model training R2 are provided in **Supplemental Table 1**
Genes (34): ACAP3 ACSBG1 APOBEC3B ATG10 BLACAT1 CCDC91 CYBRD1 CYP26B1 EFEMP2 EFR3A FNDC11 GLRA3 HGS ITGA10 KLHDC7A LRRC25 MAN2C1 MRPS30 NPM2 NUDT1 PIDD1 PPIF RNF20 RPS23 SLC39A13 SLC4A7 SNUPN SSBP4 STXBP4 THBS3 TLCD5 TMEM184B VPS39 ZNF404

Column: nihpp-2023.11.09.566218v1.nxml--Unnamed_0
Caption: validation data (overall cancer) to be a reasonably proxy for the luminal-A-like phenotype. In **Table 2**  BGW-TWAS identified genes associated with risk of luminal-A-like breast cancer in BCAC analysis that validated in Rashkin et al. GWAS analysis (18)GeneBLACAT1ITGA10ACAP3AC093110. 3CYBRD1SLC4A7GLRA3ATP6AP1LATG10RPS23MRPS30NUDT1NPM2EFR3ARP11-723D22.3PIDD1CCDC91APOBEC3B
Genes (5): ANKLE1 CCDC106 LRRC37A2 NSF ZNF551
